Paper: PMC8574945
Source: Rummagene, which extracts columns of genes from supplementary tables. Genes are given as human symbols even where the study used another organism, and not in the table's order.

Column: 12969_2021_Article_632.nxml--Gene_expression_profiles
Caption: PRKCDHLA-DRB3CLEC4ATNFRSF1BNCF4
Genes (5): SOCS3 TLR2 CFP CLEC4A BCL6

Column: 12969_2021_Article_632.nxml--Unnamed_3
Caption: PRKCDHLA-DRB3CLEC4ATNFRSF1BNCF4
Genes (5): KLRK1 S100A8 HLA-DRB3 C6 XCR1

Column: 12969_2021_Article_632.nxml--Unnamed_4
Caption: PRKCDHLA-DRB3CLEC4ATNFRSF1BNCF4
Genes (6): HLA-DMA LGALS3 ITGAM EGR1 BCL6 SYK

Column: 12969_2021_Article_632.nxml--Unnamed_5
Caption: PRKCDHLA-DRB3CLEC4ATNFRSF1BNCF4
Genes (5): NCF4 HLA-DRB3 PRKCD CLEC4A TNFRSF1B
